Paper: PMC4162962 (part 1 of 6)
Gene lists read by software from the paper's tables and supplementary files (Rummagene). Names were converted to human gene symbols, whatever the organism studied; row order is not kept.

Column: 12864_2014_6433_MOESM6_ESM.xls-DEG_Oocyte_vs_2-cell-Table_S6_Differentially_expressed_genes_between_oocytes_and_the_2-cell_embryos
Caption: stages: one from the oocyte to the 2-cell stage and the other from the 1**6**  Additional file 6: Table S6: Differentially expressed genes between oocytes and the 2-cell embryos. Spreadsheet 1: all differentially expressed genes; Spreadsheet 2: genes down-regulated; Spreadsheet 3: genes up-regulated; Spreadsheet 4: GO analysis output of down-regulated genes; Spreadsheet 5: GO analysis output of up-regulated genes. (XLS 134 KB)
Genes (253): AADAT ACCSL ACSL3 ADAM17 AGMAT AKTIP ALDH1A1 ALG1 ALKBH5 ANKRD13A ANKS1B ANXA5 AP4M1 ARF1 ARHGEF26 ARMCX3 ATF6 ATP6V0E1 BASP1 BICDL2 BLVRA BMAL1 BNC2 BRD2 BRPF3 CACNA2D1 CALML6 CC2D1B CCDC152 CCT2 CD72 CD99L2 CDK8 CDKN2A CENPE CERT1 CFB CFL2 CHRNA5 CKAP2L CKS1B CMTM3 CNOT1 COQ2 CORO6 CPSF2 CRCP CREB3 CREBBP CSNK1D CSNK2A1 CTBP1 CYBRD1 DBF4B DDX55 DERL2 DGKI DNASE1 DNTTIP2 DOCK1 DOP1A DSCAML1 DUS1L ECHS1 EFEMP1 EFHC1 EIF3A EIF5B ELL ELMO2 EMC4 EPB41L3 EPHX1 EPSTI1 ERCC1 ESF1 EXOC3 EXOSC9 F3 FAM81B FBRSL1 FBXO11 FBXO21 FBXO33 FGF1 FLOT1 FOXE3 FTH1 FUT8 GAS7 GDI2 GIT2 GLIS1 GMPS GNL2 GPAT4 GPCPD1 GRIP1 GYG1 H1-8 HELB ITM2B ITSN2 KDELR2 KIF2A KNG1 KRT8 LBR LDHA LHFPL3 LOXL3 LPCAT1 LRRC8B LSM2 MAGI3 MAP2K4 MAP4 MAPKAPK2 MARCKSL1 MAU2 MDM2 MFAP1 MFN2 MFSD6 MORF4L1 MORN4 MPP7 MSN MTREX MVP MYH3 MYO5B NADK NANOS1 NAPEPLD NASP NBEA NGDN NKX3-1 NLRP1 NOTO NPRL3 NXN OCLN ODC1 OGFOD2 OLA1 OSBPL2 PAQR7 PCMTD1 PDE6D PDF PHC1 PHKA2 PLK1 POFUT2 POLR1E POLR3C POLR3GL PPFIA1 PPP2R5A PRDM2 PRDX2 PRG4 PRICKLE3 PRKACA PSAP PSMD9 R3HDM1 RAB8A RABGAP1 RAE1 RETSAT RFC5 RIC3 RIOK1 RPIA RPL12 RPL17 RSL1D1 RYR1 SEC14L1 SEC24B SEMA4D SENP1 SERINC5 SETDB1 SH3D19 SHISAL2B SKIC8 SLC10A4 SLC17A1 SLC23A1 SLC25A26 SLC35D1 SLC35E3 SLC37A3 SLF2 SMARCAL1 SMARCC2 SMURF2 SNX19 SON SP140L SPTAN1 STIP1 SUN5 SYN1 SYNE1 SYTL3 TAF11 TATDN2 TBC1D8 TCTN1 TDRD10 TLCD1 TMBIM6 TMED7 TMEM181 TMEM220 TOMM70 TOR1A TPP2 TRAPPC8 TRNT1 TSPAN5 TSPYL1 TTC1 TTC19 TTLL9 TUBA1B TUBGCP4 TXNDC11 UBIAD1 UNC50 UNC5D USP28 VPS37A VPS4A VRK2 WEE2 WNT5A WSB2 XPA XPO6 YPEL5 ZNF177 ZNF2 ZNF208 ZNF583 ZNF641 ZNF830 ZP4

Column: 12864_2014_6433_MOESM6_ESM.xls-Down-Regulated-Table_S6_Differentially_expressed_genes_between_oocytes_and_the_2-cell_embryos
Genes (114): ACCSL ACSL3 AGMAT AKTIP ANKS1B AP4M1 ARMCX3 ATF6 BICDL2 BLVRA BMAL1 BRD2 CACNA2D1 CC2D1B CCDC152 CD99L2 CDKN2A CENPE CERT1 CHRNA5 CKS1B CMTM3 COQ2 CRCP CSNK2A1 CTBP1 CYBRD1 DOCK1 DSCAML1 EFEMP1 EIF5B EMC4 EPSTI1 ESF1 EXOSC9 F3 FAM81B FBXO11 FBXO21 FBXO33 FOXE3 GLIS1 GPAT4 GPCPD1 GRIP1 H1-8 ITM2B KDELR2 KNG1 KRT8 LBR LPCAT1 LRRC8B MAP4 MARCKSL1 MFAP1 MFSD6 MORF4L1 MORN4 MSN MYH3 NADK NASP NGDN NKX3-1 NPRL3 OCLN ODC1 PAQR7 PCMTD1 POFUT2 POLR3GL PPFIA1 PPP2R5A PRDM2 PRG4 PRKACA PSAP PSMD9 RABGAP1 RAE1 RETSAT RIC3 RPIA RSL1D1 SEMA4D SERINC5 SETDB1 SHISAL2B SLC25A26 SLC35D1 SLC35E3 SON SP140L SYNE1 TCTN1 TMED7 TMEM181 TOR1A TPP2 TRNT1 TSPAN5 TUBGCP4 TXNDC11 UBIAD1 UNC50 UNC5D USP28 VRK2 WEE2 YPEL5 ZNF177 ZNF208 ZNF830

Column: 12864_2014_6433_MOESM6_ESM.xls-Up-Regulated-Table_S6_Differentially_expressed_genes_between_oocytes_and_the_2-cell_embryos
Genes (139): AADAT ADAM17 ALDH1A1 ALG1 ALKBH5 ANKRD13A ANXA5 ARF1 ARHGEF26 ATP6V0E1 BASP1 BNC2 BRPF3 CALML6 CCT2 CD72 CDK8 CFB CFL2 CKAP2L CNOT1 CORO6 CPSF2 CREB3 CREBBP CSNK1D DBF4B DDX55 DERL2 DGKI DNASE1 DNTTIP2 DOP1A DUS1L ECHS1 EFHC1 EIF3A ELL ELMO2 EPB41L3 EPHX1 ERCC1 EXOC3 FBRSL1 FGF1 FLOT1 FTH1 FUT8 GAS7 GDI2 GIT2 GMPS GNL2 GYG1 HELB ITSN2 KIF2A LDHA LHFPL3 LOXL3 LSM2 MAGI3 MAP2K4 MAPKAPK2 MAU2 MDM2 MFN2 MPP7 MTREX MVP MYO5B NANOS1 NAPEPLD NBEA NLRP1 NOTO NXN OGFOD2 OLA1 OSBPL2 PDE6D PDF PHC1 PHKA2 PLK1 POLR1E POLR3C PRDX2 PRICKLE3 R3HDM1 RAB8A RFC5 RIOK1 RPL12 RPL17 RYR1 SEC14L1 SEC24B SENP1 SH3D19 SKIC8 SLC10A4 SLC17A1 SLC23A1 SLC37A3 SLF2 SMARCAL1 SMARCC2 SMURF2 SNX19 SPTAN1 STIP1 SUN5 SYN1 SYTL3 TAF11 TATDN2 TBC1D8 TDRD10 TLCD1 TMBIM6 TMEM220 TOMM70 TRAPPC8 TSPYL1 TTC1 TTC19 TTLL9 TUBA1B VPS37A VPS4A WNT5A WSB2 XPA XPO6 ZNF2 ZNF583 ZNF641 ZP4

Column: 12864_2014_6433_MOESM16_ESM.xls-Sheet1-Unnamed_1
Caption: Figure 6. The full lists of these genes can be found in Additional file **16**  Additional file 16: Table S15: All hub genes identified in bovine oocytes and pre-implantation embryos (genes in blue are validated in at least one dataset of the human, mouse and bovine). (XLS 86 KB)
Genes (93): ABCA5 ANGEL1 APBB1IP ARID4A ATXN7L1 BCL6B CCDC34 CD200 CDK5R1 CDKL2 CENPF CFAP44 CHIC1 CNNM2 CROT CRTC2 CYB561D1 DLX6 E2F2 E2F7 EBF1 EHD4 EIF4E1B ERC1 ETV1 FAM133B FAM161A FBF1 FSTL4 GATAD2A GOPC GPATCH1 GTF2A1 HBEGF HEY1 HMG20A HMGXB4 ING3 ITSN2 KCNH1 KPNA5 LHX2 LRP2BP MAFG MAPRE2 MTUS2 NKIRAS2 NPAS3 NRSN1 PAK3 PAPOLG PAX3 PCDHB2 PEX5L PLA2G12B PPP1R12A PSPN PTPRT PXN RAB6B RALB RBM38 RERE RFX7 RIOX1 ROBO1 RPUSD3 SAXO1 SCN8A SGMS2 SIX3 SMC1B SNX16 SOX5 STK4 SUPT16H TBX18 TFAP2D TMEM131 TOR2A TRPM3 UFL1 UNC13C UNC5D USP7 VANGL1 ZCCHC3 ZMYND8 ZNF200 ZNF235 ZNF462 ZNF750 ZNF804B

Column: 12864_2014_6433_MOESM16_ESM.xls-Sheet1-Unnamed_2
Genes (98): ABI2 ABL1 AKAP11 AMIGO1 ANKIB1 ANO4 ARHGEF26 ARHGEF28 B4GALT6 BBS9 BMPR2 CACHD1 CALML6 CAPN14 CAPRIN2 CARMIL1 CASP1 CDC42BPA CMTR2 CRLS1 DCC DDHD1 DDX4 DENND3 DERL1 EFHC1 EPOR EPS8 ERBIN EXTL2 FAM149A FBXL5 FBXO10 FBXO45 GFPT1 GNA14 GNS GPR12 GYG1 HAUS6 INO80 ITPRID2 JAG1 KCNA3 KLHL36 KNTC1 LACC1 MAP3K13 ME1 MPP7 MRE11 MTMR3 MUC15 MVP NLRP9 NR4A1 OLIG1 OSBPL10 PAK6 PDE5A PDK3 PDS5A PFN2 PHTF2 PLXND1 PPP3CB PRPS2 RAB30 RACGAP1 RAPGEFL1 RBL2 REL RFFL RIMKLA RIT1 SANBR SDC3 SH3RF1 SHCBP1 SHE SLAIN1 SLC38A8 SMOC1 SNX11 SSH2 STOX1 TBC1D8 TDRD9 TFE3 TMED8 TMEFF1 TMEM163 TSPAN7 WDR13 WDR17 WIPF2 ZGLP1 ZP4

Column: 12864_2014_6433_MOESM16_ESM.xls-Sheet1-Unnamed_3
Genes (221): ABRAXAS2 ACADSB ADCY3 ADGRG2 AGK ALKBH5 ALX1 ANGPTL6 ANKRD17 APPL1 ARFGEF3 ARHGAP22 ARHGAP24 ARMC2 ATOH7 B3GALT1 BAIAP2 BLZF1 BNC2 BRINP2 BTBD9 CACNA1E CADPS CAMK2D CBLL1 CCDC146 CCDC92 CCL25 CCNI2 CDC25B CDC6 CEP85L CERS3 CHAC1 CHAF1A CIP2A CLEC16A CLU CNOT4 CNTNAP2 COLEC12 COPS7A CPEB1 CYTH1 DBF4B DBX2 DCLRE1C DDAH2 DENND1B DENND4A DEPDC1 DMAC2L DMXL2 DNA2 DNAH11 DNAJA4 DRC7 ELF1 ELK3 ENTPD6 EPB41 ESRRG EXOSC8 FANCL FANK1 FBXO8 FEZ2 FRG1 FRMD4B FRMD5 GABRG1 GAS2L2 GCC1 GDAP2 GDF3 GJC1 GMPR2 GNB5 GPAA1 GRAP2 GRHPR GTF2IRD2 HELQ HMBOX1 HYCC2 IFT74 IGF1R IL1R2 IP6K1 IRF6 ITGA4 KCNH5 KCNN3 KCTD9 KDM4C KDR LHFPL3 LHX8 LINS1 LMBRD2 LMX1A LNX1 LRRC8E LTBP1 LYPD1 MACC1 MAGI2 MAPK4 METAP1D MRAP2 MRPS18C MYH15 MYLIP NABP1 NAT10 NDUFAF1 NFATC2 NHLRC2 NLRP1 NLRP5 NLRP8 NOL4 NOTCH2 NOTO NPNT NUDT6 PALM2AKAP2 PATL2 PAXIP1 PDE3A PHACTR3 PHKA2 PHLDB1 PIK3C2B PIK3R1 PILRA PKNOX1 PKP4 PLA2G4D PLEKHG1 POLI PPP4R4 PRDM5 PRDM6 PRELID2 PRKAA2 PRPF18 PSME3IP1 PTCH1 PTPN14 RAB3IP RAD18 RANGRF RASSF3 REV1 RFC5 RFK RFX3 RGS2 RGS22 RNF144B RPL7L1 SHOX2 SIX1 SLC10A4 SLC17A1 SLC19A2 SLC25A17 SLC25A24 SLC4A1AP SLC4A4 SLC67A2 SLC7A1 SLC8A1 SLC9B2 SNRK SNX25 SNX30 SPAG17 SPESP1 SPOP SQOR SRGAP1 STK31 STX17 SVIL SYTL3 TADA1 TAX1BP1 TBC1D25 TDRD1 TFAP2B TMEM106B TOMM34 TOX3 TRAM2 TRAPPC9 TRPC7 TSPAN19 TTLL9 USP36 USP42 VEGFC WDR55 WIF1 WNT2B WNT5A YBX2 ZAR1 ZBTB38 ZBTB40 ZCWPW1 ZDHHC13 ZMYM2 ZMYM5 ZNF135 ZNF2 ZNF398 ZNF445 ZNF569 ZSCAN31

Column: 12864_2014_6433_MOESM16_ESM.xls-Sheet1-Unnamed_4
Genes (33): ACOT8 AMT AOAH ATP23 CAMK2N2 CFB EEF2KMT EIF2B1 EIF2B5 FAM78A FBXW4 GPX5 KCNT1 KIAA1217 LPCAT3 MARVELD1 MED28 MRPL2 NHSL3 PA2G4 PFKFB4 PTPN18 RAB34 RBM4 RSPH9 SLC39A3 SURF1 SYVN1 TIMM22 TMEM179B TUFM UBE2C VWA5B2

Column: 12864_2014_6433_MOESM16_ESM.xls-Sheet1-Unnamed_5
Genes (118): ACTL7A AGBL3 ANGPT1 ANKRD61 APOF ARHGEF6 ARMC5 ASB1 ASCL1 ASPH ATF5 ATN1 ATP6V1C2 AXL BABAM1 CACNA1A CALB1 CATSPERB CCDC30 CCDC40 CELSR2 CFAP57 CHST3 CISD3 CIST1 CLCN4 COG8 CRAT CTNNBL1 CYP1B1 CYP26A1 DNAI2 DNM2 DOC2A EPM2AIP1 EPN3 FGD5 FKBP1B FZD9 GABRB1 GARNL3 GEMIN6 GFRA2 GNAT1 GOLT1A GSDMB GUCY2D GZMA H1-3 H2AC14 HABP2 HARBI1 HHATL HTR1D IRF1 IRS4 JAM2 KASH5 KCNH7 KIF22 KLF17 LAMP3 LRP4 LRRC71 LYSMD3 MBD3L3 MKNK2 MLKL MLLT6 MOAP1 MRGPRD MSL2 MSMP NCAN NUDT17 OASL PCDHB14 PGPEP1 PHYHIP PHYKPL PIPOX PQBP1 PRICKLE2 PRMT5 PRR11 RASGRP1 RIPOR2 RRAS RSPH3 SERPINB12 SERPINB9 SFXN1 SLC17A2 SLC18A1 SLC35A2 SPAG5 SYTL4 TBC1D10B TBXAS1 THAP10 THAP8 TMEM101 TMEM212 TMEM37 TNC TNFRSF13B TRIM42 TRIM43B UNC13A USP50 VCAM1 WDR37 ZFAND4 ZNF133 ZNF276 ZNF432 ZNHIT1 ZSWIM7

Column: 12864_2014_6433_MOESM16_ESM.xls-Sheet1-Unnamed_6
Genes (20): ALAS2 ARL10 BPTF CCDC39 CD59 COL24A1 DNAJC10 FGF1 GGTA1 HNRNPH2 ING2 INTS13 IPO7 ITGB1BP1 ITSN1 KDM4A LRATD2 MRPL57 PRKCI ROCK2

Column: 12864_2014_6433_MOESM16_ESM.xls-Sheet1-Unnamed_8
Genes (36): APOBR BAZ2A CXCL14 DBI DNAJC3 DUOXA2 EMG1 FBXL2 FKBP11 GALNT16 GPD1 GRIN3A HOXA11 ITPRIP LARGE1 LRP8 LYPD3 MLEC MLST8 MPST P3H4 PCDH10 PDCD5 PGP PPP2R5D PRAP1 PTGES RGS20 ROBO3 SHCBP1L SPATA9 SPDEF SPR TEAD4 TMEM218 TSFM

Column: 12864_2014_6433_MOESM16_ESM.xls-Sheet1-Unnamed_9
Genes (238): A2M AASS ABHD12 ACOX3 ACSF2 ACTB AGTRAP AIFM2 ALDH4A1 ALS2CL ANXA6 ANXA8L1 APEH ARL2BP ARL4C ARRB2 ARVCF ATP1A1 ATP5IF1 ATP6V0A4 AUP1 B3GAT3 B3GNT8 BLOC1S1 CAPG CAPNS1 CARS2 CAV1 CBLC CCDC9 CD9 CDC20 CDH17 CHCHD10 CHFR CHPF CLDN3 CLIC1 CLN3 CLN8 CNDP2 COMT COMTD1 CORO1C COTL1 CRYL1 CTSD CTU1 CYP2S1 DDT DENND2D DET1 DLGAP5 DLK2 DLX4 DNAI4 DNMT3A DPEP1 DPYS DSC2 DSP DUSP6 ECI2 EDN3 EFCAB11 ENO1 ERBB3 FA2H FADS3 FAM131A FANCG FASN FBLN2 FXYD4 GANAB GATA3 GDI1 GNAS GPX1 GRAMD1C GRTP1 GSTP1 GUK1 HCK HEBP2 HEXA HINT1 HINT2 HIVEP1 HNF4A IFI30 IL20RB KAT8 KIAA0930 KLHL17 KRR1 KRT18 KRT19 KRT8 LAMP1 LGALS1 LHPP LIN28B LLGL1 LRP10 LRRC10 LRRN3 LYPLA2 MACROH2A2 MAP1LC3A MBP MEGF8 METTL13 MMP23B MNMIP1 MOB3B MPPE1 MPV17L2 MTHFR MUC20 MYBPC3 MYL12B MYL9 NACC1 NAGA NDUFAF3 NELFCD NHERF1 NUCKS1 NUDT16 NXPE3 P2RX4 PALLD PARK7 PBXIP1 PDIA3 PDLIM4 PDPN PFKL PHKG1 PHKG2 PI4KA PIN1 PKM PKN3 PLAC8 PLEKHF1 PLIN3 PLLP PMEPA1 PMPCA PNPLA6 POLD4 POMGNT1 PRDX6 PRKCG PRKCZ PTGR1 PTGS2 RAB25 RABAC1 RAC2 RASL11B RBKS RELCH RGL2 RHOV RIMKLB RNF135 ROGDI RUSC1 S100A14 S100A16 S100A5 SACK1B SACK1H SCP2 SDC1 SEC14L6 SERPINB6 SFN SLC12A9 SLC34A2 SLC36A2 SLC37A1 SLC43A1 SLC44A2 SLC66A2 SLC66A3 SLC68A1 SLC7A4 SLC7A5 SLC9A3 SMPD4 SMS SNX6 SORD SPINT1 SPINT2 SPNS1 SPSB1 ST3GAL3 STARD10 SZT2 TAF10 TCAF2 TCIRG1 TCTA TFAP2A TFPI TIMP1 TKFC TLE3 TMED9 TMEM144 TMEM86A TMPRSS4 TMUB1 TNRC6C TRANK1 TRIM11 TRIM7 TSPAN15 UCKL1 UPP1 URAD UTY VDAC2 VEGFB VOPP1 VPS25 VPS52 WDR1 ZDHHC12 ZFP36L2 ZGPAT ZNF532 ZNF593

Column: 12864_2014_6433_MOESM16_ESM.xls-Sheet1-Unnamed_10
Genes (261): ABCB7 ABCD1 ACOT7 ACSM5 ADAM7 ADAM9 ADAMTS6 ADCK5 ADGRF1 ADRM1 AGA AGAP3 AGRN AK1 AKR1D1 ALAD AMACR AMIGO3 ANGPT2 ANXA11 ANXA4 AOX1 APBA2 APBB3 APOA1 ARID3A ARMC3 ARRDC1 ASAP1 ASCL2 ATG9B ATP8A2 B3GLCT BCAM BEST1 BICRA BIN1 BPIFA1 BRSK1 BRSK2 C5AR2 CA4 CACNB2 CALR CAMKMT CC2D2B CCDC8 CCNT1 CD63 CDH9 CDHR4 CHD6 CHDH CLMP CMBL CNOT12 CNTN4 COG4 COL18A1 CORO1B CORO7 CREG2 CRIPTO CROCC CTNNA2 CTSH CYP2S1 D2HGDH DACT1 DAPK1 DCAF4 DCTN1 DDX51 DENND6A DGKQ DHCR7 DHDH DHRS9 DHX37 DLX5 DNAH5 DTNA ECH1 ELAC1 ELMO3 EMCN EMILIN2 ENO4 EOMES EPHX2 EPPK1 EVI2B EVPL F2 FADS2 FAM107A FAM193B FBH1 FKBP4 FLI1 FLNA FOLH1 FTL GALK1 GATAD1 GCGR GCM1 GDPD2 GDPD5 GHSR GIGYF1 GLIS2 GMDS GMPR GPD2 GRHL1 GSAP HAUS8 HDAC9 HERPUD1 HMGN5 HSD3B1 HTRA2 IFI44 IGFBP4 IGFL1 ITGBL1 KATNIP KCNA6 KCNG2 KCNJ2 KDM4B KLHL38 LARGE2 LFNG LGI2 LPIN1 LRGUK MAN2C1 MAPK13 MBD5 MBTPS2 MC4R MCF2L MDN1 MEAK7 MFAP5 MGLL MIB2 MICALL2 MICU3 MMP15 MRM1 MTCL1 MTG1 MYO9B NECTIN2 NGEF NGFR NOS3 NR2F6 NUCB1 NUDT8 NUP214 NUPR1 OLFM2 OR6C68 OS9 P2RY2 PATE1 PCYT2 PDCD1LG2 PFDN5 PFDN6 PFKFB3 PFKM PHKB PIGV PLBD2 PLXNA3 POU2AF1 POU3F3 PRKCE PROK2 PROM1 PRPH PRSS8 PTPMT1 PTPN20 PTPRF PTTG1IP QTRT1 R3HDML RAB11FIP3 RAD51B RBCK1 RBMS3 RGS7BP RNF214 RNLS RRP36 RTKN RUNDC3A SAMD3 SEMA3D SEMA5B SERPINB2 SERPINI1 SETMAR SHROOM2 SLC13A4 SLC16A7 SLC28A3 SLC4A5 SLC5A11 SLCO2B1 SMPD2 SNX29 SOBP SPART STXBP2 STXBP4 SULT1A1 SUN3 SUSD2 SYNGR1 TBX20 TEC THTPA TJP3 TMEM102 TMEM129 TMEM175 TMEM47 TMEM54 TMEM63A TMLHE TNFAIP3 TNIP1 TNIP2 TNS3 TOR1AIP1 TTC6 TTLL12 TWSG1 TYRO3 UGT1A6 VAMP4 VARS1 VASN VGLL1 VPS13C VPS13D VPS33A VPS33B VPS39 VSIG10 VWCE ZBTB7B ZNF74 ZSWIM6

Column: 12864_2014_6433_MOESM16_ESM.xls-Sheet1-Unnamed_11
Genes (110): AQP11 ARPC1A ARPC2 ARPC5L ATP5F1A ATP5F1B ATP5F1C ATP5F1E ATP5MF ATP5PD ATP5PO ATP6V1D ATP6V1E1 BASP1 COX5A COX7A2 DDOST DFFA DMAC2 EEF2 EIF3F EMC1 ETFB FABP3 FAU FOLR1 GDE1 HMGB1 HNRNPM JRK LRFN4 MAGED1 MDH2 MICOS10 MRPL21 MRPL27 MTHFD1L MYL12A NDUFA13 NDUFA7 NDUFS8 NME1 NOP53 OTUB1 PDGFRA PDHB PEX11B PPIA PRELID1 PTMA RACK1 RNF4 RPL10 RPL10A RPL13A RPL14 RPL15 RPL18 RPL22L1 RPL24 RPL29 RPL3 RPL30 RPL32 RPL34 RPL36 RPL36A RPL37 RPL37A RPL38 RPL4 RPL5 RPN2 RPS12 RPS13 RPS15 RPS15A RPS16 RPS17 RPS18 RPS19BP1 RPS23 RPS27 RPS29 RPS5 RPS6 RPS7 RPS8 RWDD1 SLC29A3 SLC2A3 SMPD4 SPARC SSR2 SSR4 SUCLG1 TMA7 TMBIM6 TMEM126A TMEM208 TMSB10 TPT1 TXN2 UBA52 UBE2L3 UBXN1 UFC1 UQCRC1 UQCRFS1 VAT1

Column: 12864_2014_6433_MOESM19_ESM.xls-Sheet1-Table_S17_Primers_for_real_time_qRT-PCR
Caption: cDNA by SuperScript III Reverse Transcriptase (Invitrogen) and amplified with specific primers (Additional file **19**)  Additional file 19: Table S17: Primers for real time qRT-PCR. (XLS 21 KB)
Genes (9): BAD DNMT1 GATA6 GDF9 H2AZ1 NANOG RACK1 STAT3 ZP2

Column: 12864_2014_6433_MOESM12_ESM.xls-Sheet1-Table_S11_Distinct_Clusters_of_gene_expression_patterns_in_bovine_oocytes_and_embryos
Caption: , labeled as Clusters 1 to 30 (Additional file 11: Figure S1; Additional file **12**)  Additional file 12: Table S11: Distinct Clusters of gene expression patterns in bovine oocytes and embryos. (XLS 91 KB)
Genes (110): ABCC5 ABCD4 ACY1 ADCK5 ANXA6 ANXA8L1 ATAD3A ATOSB ATP23 AURKAIP1 BLVRB BTN2A1 CAD CAPG CARNS1 CCDC68 COMMD1 COTL1 CTSH CYP2S1 DAPP1 DENND2D DPPA2 DRAM1 DSG2 DUSP1 EIF2B5 ERCC8 FBLN2 FGFR4 FKBP3 GALM GART GBP5 GLB1 GNL3L GRAMD1A GZF1 HDAC4 HEXIM1 IER2 IGF2BP1 IL18 KATNAL2 KCTD1 KCTD20 KLF10 LUC7L LYPLA1 MAGED1 MBTPS1 MOB3B MOG MRPL16 MRPL17 MRTO4 NAALAD2 NAGA NANOG NLRP12 NME1 NOP16 OVOL2 PCP2 PDGFRA PDPN PHF5A PHOSPHO1 PLAC8 PLPP3 PNP POLR3F PPIL3 PRDM14 PRKCG PSMA1 PSMD3 PTGES PUS7 RELL1 REST RNF213 S100A14 SACK1H SDF2 SLC24A5 SLC25A37 SLC30A2 SLC5A10 SLC7A5 SLC9A6 SNX17 SPATA7 SPC24 SRD5A1 SUPT4H1 SYNC TLNRD1 TMEM86A TMUB2 TRPV5 TXN2 UFC1 UQCR10 UQCR11 VAMP8 VPS28 WHAMM WWTR1 ZNF146

Column: 12864_2014_6433_MOESM12_ESM.xls-Sheet1-Unnamed_1
Genes (98): ABHD10 ADAM19 AGK ANKRD46 BEND4 CACHD1 CAMK2D CEP55 CIP2A CLDND1 COBLL1 COG6 CPOX CSRP2 DCLRE1C DMXL2 DNMT1 DPH6 ELF1 ENTR1 EPSTI1 FOXO3 GIPC2 GJC1 GRIP1 GSR HELQ HMGXB4 HOOK3 INSIG2 ITGA2 KALRN KIF3A KIF3C KLHL36 KRAS LDHA LRBA LRCH3 LRP6 MDM2 ME2 MFN2 MFSD6 MGST2 MNS1 MOGAT1 MTHFD1 MTHFD2 MTMR12 MYO5B NADK2 NCK1 NEDD4L NHLRC2 ORC2 ORMDL2 PALB2 PATJ PCMTD1 PDIA4 PEX2 PFN2 PGRMC2 PIK3R1 PLS1 PRPS2 PRSS23 PTPRG R3HDM2 RAB15 RAD17 RCN2 SCN8A SELENOP SEPSECS SERINC5 SHCBP1 SLC25A15 SLC41A2 SOS1 SPRYD7 SRGAP1 SSX2IP SVIL TDRD1 TIMM21 TIPARP TMEM131L TMEM181 TMEM50B TPP2 TRIM6 TSTD2 VPS8 WLS ZBTB43 ZSCAN26

Column: 12864_2014_6433_MOESM12_ESM.xls-Sheet1-Unnamed_2
Genes (113): ACLY AHCTF1 AK4 AMD1 ANKRD13A AP4M1 ARHGAP17 ATAD1 ATP1A1 ATP5PB BRD4 CBR4 CCDC66 CD72 CDC25A CDV3 CEBPG CMTM8 CNN2 CPSF2 CREB3 CREBBP CUL4B CUTA DBN1 DENND10 DLG1 DNTTIP2 DSTN DUT EIF2AK1 EIF4A3 ETV3 FCHSD2 FOXN3 FURIN GINS2 GLT8D1 GNAS GNPDA1 GPR61 HTATIP2 KAT6B KIF15 KIF20A KIF2A LAMP1 LGALS3 LIX1 LRIG1 MATR3 MCMBP MEAF6 MOB1A MOSPD1 MPC1 MTREX MYCBP NGDN NOCT NOL10 NPEPPS NSD2 NSD3 NUP58 OAT OXSR1 PARG PDLIM1 PHAX PIGY PIP5K1C PLRG1 POGK PPP1R12C PPP2R5E PPTC7 PRDX1 PTPN3 RABEP1 RPA2 RPN1 RRM2 SASH1 SETD3 SFT2D3 SKIC8 SLC11A2 SLC1A5 SLC36A1 SNX9 STK38 SUCLA2 TENT2 TERF2 TIAM1 TM9SF2 TMED7 TMEM150A TMEM184C TOMM70 TOP2A TRIM8 TSEN34 UBA2 UBN1 VPS41 WNK1 YPEL2 YTHDF3 ZNF177 ZNF208 ZNF830

Column: 12864_2014_6433_MOESM12_ESM.xls-Sheet1-Unnamed_3
Genes (57): AKIRIN1 AMIGO2 ANKRD54 AOAH AQP11 ATF3 BABAM1 BAD BCKDHA BCO2 BRDT CC2D1B COA8 COX20 COXFA4L2 CUL2 CYTH2 DLGAP1 EIF2B1 ELL2 GAS1 GPKOW GRAMD2B HAX1 HEBP1 KDM6A KRT5 LARP4 MCC MMACHC OGN POLR2F PREB RCL1 REEP5 RNF122 RNF128 RP9 RSPH9 SCO1 SERINC4 SETBP1 SLC16A14 SLC28A2 SYMPK TARDBP TERF2IP TGFBI TMEM37 UCK2 VWA5B2 WIPI2 ZHX3 ZNF142 ZNF394 ZNF461 ZNF576

Column: 12864_2014_6433_MOESM12_ESM.xls-Sheet1-Unnamed_4
Genes (114): ABLIM1 ABRAXAS2 ADAM17 ANGEL2 AP1AR ARHGEF26 ATP11C ATPAF1 BMPR1A CBLL1 CCDC34 CCNL2 CDC6 CDK8 CENPE CENPH CFL2 CLIC4 CNEP1R1 CPNE2 CRLS1 CSPP1 CYB561A3 DCAF12 DERL2 DMWD DNAJC6 DPP8 DTNBP1 DYRK1A DZIP1 ELL3 ENTPD5 ERCC3 ESRRG EXT1 FANCL FBN1 FBXL5 FGR FNBP1L FNDC3B GARRE1 GCA GMPS GNG12 GNPDA2 GNS GTSF1 HEATR5B HIF1A HSD17B4 HYCC2 IQCB1 KLHL8 LEO1 LIN7C LMBRD1 LNX1 MAGI2 MAGI3 MAP1LC3B MCU MED1 MMD MTAP MTMR3 MYH15 MYO6 NAMPT NEMP1 NPTX2 PDRG1 PIK3C2A PILRA PLCL2 PRDM2 PRPF18 PTGDR2 PTRHD1 RABGEF1 RAD18 RARS2 RBFOX2 RBM6 RNF17 RNF2 RNF38 RYK SACK1D SBDS SLC25A16 SLC4A1AP SLC7A6 SMURF2 SSH2 STMP1 SYNE1 SYNJ2BP TACC3 TADA1 TADA2B TANK TBC1D8 TKTL1 TMEM163 TRIM59 TTK TTN UNC119 WDR41 YBX2 ZDHHC13 ZNF641

Column: 12864_2014_6433_MOESM12_ESM.xls-Sheet1-Unnamed_5
Genes (78): ANKS1B ARFGEF3 ARL6 ASPHD1 ATP10D BCL2L10 BMPR1B BNC2 CDH23 CHL1 CNTNAP2 CYBRD1 DAZL DBX1 DDX25 DLX6 DNAI7 DSCAML1 EBF1 EIF4E1B EYA1 FAM161A FAM81B FBXL4 FBXO30 FBXO43 FKBP6 FOXJ3 GPAA1 GRM8 HAS2 HEATR1 HEY2 INPP1 IRAG2 KNG1 LCA5 LDAF1 LEF1 LHX8 LNPEP LRRC8B MAEL MICAL2 MLF1 MPP7 NLRP9 NPAS3 NRG3 NUDT11 PAQR7 PCGF5 PGM2L1 PHKA2 PHYHIPL PPFIBP1 PRDM13 RAPGEF4 RGS16 RNF148 SAXO1 SLC44A5 SLC7A2 SOX30 SRPX STK39 SUN5 TDRD7 TECTB TMEM233 TNFRSF10A TRO TSPAN7 UNC5D WDSUB1 ZAR1 ZC2HC1A ZNF750

Column: 12864_2014_6433_MOESM12_ESM.xls-Sheet1-Unnamed_6
Genes (120): AARS1 ACAT1 ACSL6 AIMP1 AMT ANGPTL1 ANXA2 APC2 ATP5F1E ATP5MF ATP6AP1 ATP6V0A4 ATXN7L3 BLOC1S2 CHD1L CKMT1B CLIC3 CLK1 COPS5 COX6B1 CYC1 DBNL DDB2 DDX27 DDX39B DHRS11 DHX9 DMAC2 DPYSL2 EEF2KMT EIF3F EIF3G EIF6 EMC6 ENO1 ENPEP ETFB FBXO42 FBXW12 GABARAPL1 GALT GGCX GLIPR2 GNMT GPLD1 GSTP1 HAUS5 HCN2 HSD17B11 HSPA5 HSPB1 IDH3B IDI1 IMP4 IRF3 KAT2B LAP3 LARGE1 LGALS1 LRATD2 MARCKS MGA MIX23 MPI MRPL11 MRPL21 MRPL24 MRPL55 MRPS14 MRPS15 MRPS17 MS4A8 MSL2 MTA2 NDUFA13 NDUFA5 NDUFA9 NDUFB10 NDUFB9 NDUFV1 NFS1 NFYA NOP53 NUDC OTUB1 PDZK1 PEX19 PHKG1 PIH1D1 POLR1F PPAT PPIL1 PPM1K PSMC3 PUF60 PUM1 RAB20 RBMS2 REST RIMKLB RWDD1 SETD2 SNRNP200 SNRNP25 SNRPB SNX1 TFAM TMEM126A TMEM170A TMEM179B TMEM63A TRIML2 TRMT10C TUFM U2AF1 UGCG USP12 VMP1 WDR77 ZBTB35

Column: 12864_2014_6433_MOESM12_ESM.xls-Sheet1-Unnamed_7
Genes (103): ABL1 ADAMTS18 AKAP11 ALG13 APH1B ARHGEF28 ASPM ATXN7L1 BICC1 BOC BPGM CARMIL1 CBLB CCDC88A CCNQ CCSER2 CDH3 CDK17 CDK2AP2 CEP170 CHL1 CMYA5 CPEB1 CPEB4 CSGALNACT2 CYB5A DCLRE1A DOCK1 DRC7 ELK4 ELOVL4 EPB41L4B ESCO2 EYA1 FAM13C FAM163A FER FKBP5 GDF9 GFI1 GFPT1 GNAI1 GOLT1B HEY1 ILDR1 ING3 IRF8 ITSN2 KIF18A LRP2BP LSM11 MAPK4 MAPRE2 MSX1 MYF5 MYH3 NEIL3 NETO2 NHSL1 NMD3 NR3C2 NRG3 NUDT6 OOSP1 ORC5 PEX5L PHTF2 PLEKHF2 PLEKHG1 PNLDC1 PRICKLE1 PRKACB PRKCH PSPH PTAR1 QSER1 RAB30 RAD51C RAI14 RIMS2 SGMS2 SLC25A21 SLC30A9 SNX25 SYNE1 SYTL2 TET2 TET3 TEX9 TFAP2B THOC1 TM7SF3 TMTC2 TP63 TSPAN5 TUBE1 WDR76 WEE2 WNT5A ZNF235 ZNRF2 ZP2 ZP4

Column: 12864_2014_6433_MOESM12_ESM.xls-Sheet1-Unnamed_8
Genes (100): ADRM1 AHCYL1 AKAP8 ALYREF ANKFY1 APEX1 ARL2BP ATF4 ATP5F1B ATP6V1A BTG1 CALR CCT3 CLTA CORO1C COX8A CYTH2 DCAF4 DDX18 DHPS DNAJC2 DOP1A EEF1G EIF2S1 EIF3H EIF3K EML5 FAM20B FOXE3 FOXI3 G3BP1 GLB1L GLMN GLS2 GPR151 H3-3A HMGCR HNRNPH1 HOMEZ HSPA9 HSPD1 KARS1 MAP3K12 MRPL9 MRS2 MSN MTMR7 NDUFA6 NDUFB8 NEXN NGRN NHSL3 NOLC1 NONO NOP58 NPC2 NR2C2AP OSTC PA2G4 PAFAH1B1 PAK1IP1 PDF PFN1 POLE4 PPIA PPP1CA PRICKLE3 PRRC2C PSMA7 PSMB7 PSME1 RAN RBMX RPL10 RPL27 RPL31 RPL32 RPS10 RPS12 RPS14 RPS18 RPS4X RPS7 RPS8 SENP5 SEPHS2 SLC31A1 SLCO1A2 SND1 SPPL2B SRSF3 TAF10 TAX1BP3 TCF19 UBA52 UBE2C UQCRC2 VDAC2 WDR43 ZNRF1

Column: 12864_2014_6433_MOESM12_ESM.xls-Sheet1-Unnamed_9
Genes (44): ARGFX B3GAT2 BAG5 CCDC30 DNAI2 DUOXA2 ELAPOR1 ETNPPL FAM78A FBXW4 FKBP11 GNAT1 GOLGA5 GOLT1A GPNMB GRIN3A HDAC4 HSPA12A ICAM3 IL2RG LGALS7 MARVELD1 MRPS33 NDRG1 NEK6 NLRC4 P2RY13 PGPEP1L PGR PHYKPL RAB34 RCSD1 REEP3 RPE65 S100A2 SFXN1 SHCBP1L SLC28A2 SNTA1 TM4SF1 TNFRSF13B TRPV1 TYW3 WNT8A

Column: 12864_2014_6433_MOESM12_ESM.xls-Sheet1-Unnamed_10
Genes (84): ACOT12 AGRN AGTRAP ALDH1L2 ANGPT2 APOA1 ARVCF ASAP1 ATP6V1G3 AUP1 BEST1 BIN1 CA4 CALML5 CCL26 CHRNA2 CLDN3 CLN8 CREG2 CRIPTO CTSD DHDH DPEP1 DSC2 DSP EPHX2 EPPK1 FASN FXYD4 GDPD2 GDPD5 GRHL1 HEBP2 HIF3A HNF4A HPCA HSD3B1 KRT18 KRT19 LYN MBP MFAP5 MGLL MICALL2 MNMIP1 MTMR11 PBXIP1 PCYT2 PDLIM4 PKM PLIN3 PLLP PRPH PRSS8 PTGR1 RNF214 SDC1 SFN SHROOM2 SLC12A9 SLC13A4 SLC16A7 SLC37A1 SLC44A2 SLC4A5 SLC7A4 SLCO2B1 SPINT1 SUSD2 TCAF2 TFAP2A TFPI TIMP1 TJP3 TMEM125 TMEM144 TMEM54 TPM2 TRANK1 UPP1 VEGFB VGLL1 WIPF1 ZFP2

Column: 12864_2014_6433_MOESM12_ESM.xls-Sheet1-Unnamed_11
Genes (47): ACSL3 ASRGL1 ATF6 ATP2A2 BMAL1 BTBD10 CECR2 CERT1 CMTM3 CSNK2A1 EIF3A EIF4A1 EIF5B EPC1 ESRRA FAM149B1 FBXO33 HNRNPA3 KIF23 MAP1LC3B MFAP1 MKRN2 NADK NDUFAF1 NUP153 PDSS1 PLEKHA1 POLR1B PRDM2 RAF1 RALB RBM4B RFC5 RNF149 RPS21 SETX SLC35D1 SNAP29 STAR TCP1 TRIM37 TTC19 TUBGCP4 UBIAD1 USP6NL VGLL4 YPEL2

Column: 12864_2014_6433_MOESM12_ESM.xls-Sheet1-Unnamed_12
Genes (37): ACAT2 ACTB ASAP2 ATP6AP1 CAND2 CFB CPSF4 CTNS DHX32 EIF1AX EMC4 GPCPD1 GRTP1 ITGB1BP1 KPNA3 LAMA5 LONP1 LPCAT3 MAP4 MARCKSL1 NOL9 NOLC1 PDZD9 PEX10 POU5F1 PSAP RBPMS2 RETSAT RIIAD1 RPGRIP1 RPL28 SMARCC2 SRR TFRC TLCD1 TMED6 ZNF79

Column: 12864_2014_6433_MOESM12_ESM.xls-Sheet1-Unnamed_13
Genes (72): BRD2 CDK9 CEP95 CYFIP1 DDX42 DDX55 DNASE1 EEF1A1 EIF5 EIF5A ELOB ELOVL6 FAM204A FANCI GALNT11 GLIS1 HDAC1 HNRNPA1 HSP90AB1 KANSL2 KRT5 MAK16 MAP3K3 MAP6D1 MED13L MYADM MYO19 NANOS1 NAP1L1 NASP NFATC3 NMNAT1 NSUN5 NUP107 PABPC4 PFKFB4 POLR1C POLR3GL PRG4 PRR7 PSMC5 PYROXD1 RAD9A RECQL RIOK1 RPL11 RPL4 RPS2 RPS3 RUBCNL RYR3 SALL4 SLC6A8 SLC7A6OS SRRM2 STXBP1 SYVN1 TAF5 TESK2 TMCO6 TRMT2A TTC4 TTI2 VTI1B WBP2 WSB2 XPA XPO4 ZC3H14 ZFAND5 ZMPSTE24 ZNF208

Column: 12864_2014_6433_MOESM12_ESM.xls-Sheet1-Unnamed_14
Genes (75): ARFGAP3 ATP1B3 ATP6V1D ATP6V1E1 CAMK2N2 CAPRIN1 CCDC78 CCT6A CEBPD CLCN2 CLDN6 COA3 DESI2 DHRS11 EVL FOLR1 GATA6 GBA1 GJB5 GLIPR1 GM2A GPD1L H2AZ1 HNRNPAB IGSF10 IL27 ITGA5 ITM2B JRK JUP KDM5B KLF17 KRR1 LCLAT1 LRFN4 MANF MASP2 MPZL2 MSL1 MTHFD1L MTX1 NOS3 PDHB PDXK QRSL1 RBM47 RND3 RNF168 ROCK2 RPL10A RPL14 RPL18 RPL34 RPL36 RPL36A RPL38 RPL8 RPS15 RPS19 RPS9 SDC4 SELENOS SGK1 SLC25A3 SLC2A3 SLC30A2 SPARC STARD7 TFAP2C TKT TMSB10 TRA2B UQCRC1 WDR6 ZFAND2B

Column: 12864_2014_6433_MOESM12_ESM.xls-Sheet1-Unnamed_15
Genes (82): AMPD3 ANKS1B ARHGAP29 CACNA2D1 CAMTA1 CAPRIN2 CCDC18 CDC25B CEP120 CEP57L1 CEP85L CETN3 CFAP97 CGGBP1 CHN1 CTH DENND1B EFEMP1 EXTL2 F3 FAM149A FBXO34 GALC GPATCH2 GPR137B GREB1L HAUS6 INSIG1 KATNAL1 KCTD12 KLHL5 LACC1 LRIG3 LTBP1 MAL2 MASTL MCF2 MFSD6 MID1 MORN4 NEDD1 NKIRAS2 NKX3-1 NOTCH2 OOEP OR4S1 OSBPL1A PDE8B PHACTR3 PKLR PLAGL1 PLCH1 PLEKHA3 PPARGC1A PRELID2 PRKCQ QSER1 RAB3C RABGAP1L RAP2C RB1 RIT1 SERINC3 SESN3 SIPA1L2 SLC35E3 SNRK SNX16 SORT1 SPATA22 TBCK TMED8 TOR2A TSPAN5 TUB USP25 UTP14A ZNF280D ZNF462 ZNF621 ZNF652 ZRANB3

Column: 12864_2014_6433_MOESM12_ESM.xls-Sheet1-Unnamed_16
Genes (57): ANXA11 AP2B1 ATP6V0E1 CBR3 CCDC50 CKAP2L CLDN10 CORO6 CPT1A CSNK1D DUS1L DYRK3 ELMO2 FBRSL1 FUT8 GAS7 GIT2 LOXL3 LSM2 MAP2K4 MAPKAPK2 MAU2 MB21D2 METAP2 MPHOSPH10 MPHOSPH6 MTHFR NAPEPLD NELFE NFIL3 NXN OSBPL2 PHC1 POLR1E POLR3C PTTG1IP PUS3 R3HDM1 RAB8A SCAMP3 SEC14L1 SEC24B SENP1 SLC37A3 SLC44A3 SLF2 SMARCAL1 SNX19 STIP1 TATDN2 TMEM140 TMEM220 TRAPPC8 TSPYL1 TTC1 VPS37A VPS4A

Column: 12864_2014_6433_MOESM12_ESM.xls-Sheet1-Unnamed_17
Genes (124): ACADSB ACVR2A ADCY3 AFAP1L2 AMFR ASAP1 ATF2 ATF6 ATP1B1 AUTS2 BMP6 CAMKK2 CBFB CCNH CCNYL1 CD99L2 CDK5R1 CDO1 CENPF CHPT1 CHRNA5 CHSY1 CNNM2 CNOT6L COLEC12 CSNK1G3 DAAM1 DCAF1 DCLK2 DCUN1D5 DICER1 DMAC2L DNAJC16 DROSHA DTNB EPB41L2 EPB41L5 ESF1 EXT2 FAM117B FAM169A FBXW11 FERMT2 FOXO1 GCLC GJC1 GMPR2 GOPC GPC4 GTF2A1 GTF2F2 HERPUD2 HMBOX1 HMGCS1 IFT38 KCTD9 KIF20B KLHL25 KMT2E LNX2 LYSMD4 MELK MMAA MPHOSPH9 MSI1 MTF2 MYLIP MYO5B NAA30 NAA35 NBR1 NCOA3 NGLY1 NUBP1 PAPOLG PAXIP1 PDE8A PLEKHB2 PPFIA1 PRRC1 RABGAP1 RAD51C RALA RALB RBL2 RCAN3 RIOK3 RIOX2 RSU1 SAMD8 SCAF8 SCFD1 SLC19A2 SLC35D1 SORL1 SPG21 SPTBN1 SREK1IP1 STAT3 STX18 TBCE TBL1XR1 TCTN1 TIMP3 TMCC3 TSC22D2 TTC28 TXNDC5 UHRF1 UHRF2 USP28 USP46 VANGL1 WASL WDR19 WDR20 WDR55 XPR1 YPEL5 ZFP36L1 ZFYVE1 ZNF143 ZNF215 ZNF706

Column: 12864_2014_6433_MOESM12_ESM.xls-Sheet1-Unnamed_18
Genes (124): AAAS ABHD1 ACOT8 AGPAT5 ANXA5 ASRGL1 ATG4D ATP5MC1 ATP5MC2 BOLA1 BSG CCT4 CD9 CIAO2A COX4I1 COX5A COX7A2 COXFA4 CRYZ DND1 DNMT3A ECHS1 EEF1D EEF2 EI24 EIF1AX EIF3D EIF3I EPHX1 ERCC1 F11R FAF2 FAU FBL FN1 GBA2 GPCPD1 GPI GRB2 GTF2H1 HAT1 KDM2A KIAA1217 KLF4 MAP7D3 MLLT10 MTSS1 MYADM MYL6 NHERF1 NHP2 NOL7 NSFL1C NUP210L PDIA3 PGAM1 PHB1 PLPBP PRELID1 PRRC2B PSMB3 RAB26 RAD54L RANGAP1 REC8 RPL13A RPL17 RPL18A RPL19 RPL22 RPL22L1 RPL24 RPL26 RPL27A RPL28 RPL29 RPL3 RPL30 RPL35 RPL37 RPL37A RPL9 RPLP1 RPN2 RPS15A RPS23 RPS26 RPS27 RPS29 RPS3A RPS5 RPS6 SDHB SEC24C SH3BP4 SLC1A1 SLC23A1 SLC35E1 SLC6A4 SMARCD2 SNRPD2 SPG11 SRSF5 SSR2 SSR4 SYN1 TAF11 TAGLN2 TIMM50 TMED1 TMED2 TMEM175 TNPO3 TPM4 TUBA1B TUBB2B UBE2L3 USP4 WDR82 YTHDF2 YY1 ZNF273 ZNF3 ZNF532

Column: 12864_2014_6433_MOESM12_ESM.xls-Sheet1-Unnamed_19
Genes (71): AADAT ARID4A BCKDHB BICRAL BRD3 CDKAL1 CHRNE CLGN CMIP CPAP CYTH1 DBF4B EDEM2 ELL ENPP1 EPB41L3 ESD FKBP9 FLOT1 GATA2 GCC1 GDF3 GRHPR GTF2A1L GYG1 HELB IFT74 IGF1R KIT LIMA1 LPCAT4 LRRC8E LYPD1 METAP1D MGAT4A NFXL1 OGFOD2 OMA1 PACC1 PAK1 PALLD PCCB PDE6C PDE6D PHC3 PHF21A PLK1 POLI PPDPF PTPRJ RPAP1 SERAC1 SH3BP5 SH3D19 SLC25A13 SLC35G1 SLC40A1 SLC6A20 SNX14 SREBF2 STK3 STRIP1 SUPT7L TGFBR3 TLN2 TMTC4 VPS26B ZMYM5 ZNF407 ZNF583 ZSCAN29

Column: 12864_2014_6433_MOESM12_ESM.xls-Sheet1-Unnamed_20
Genes (35): ACADSB AKT1S1 ANO5 ARL13A CALML6 CCDC146 CCDC149 DGKI FRY GJD2 GLRA1 ITGA10 ITSN2 MR1 MS4A1 MYOC NBEA NLRP1 NRXN1 PIWIL3 PLCD4 PRKAA2 RYR1 SCIN SHOX2 SLC10A4 SLC16A13 SLC17A1 SLC2A4 SLC47A1 TDRD10 THSD7A TMEM178A TTLL9 VLDLR
